Paper: PMC5517040 (part 28 of 40)
Gene lists read by software from the paper's tables and supplementary files (Rummagene). Names were converted to human gene symbols, whatever the organism studied; row order is not kept.

Column: pcbi.1005633.s013.xlsx-Table_S11-Unnamed_15
Caption: influenza symptoms, as shown in Fig 3 and S2 Fig. There were 10 sDNBs (**S11 Table**)  sDNB and early-warning signals based on the other threshold.(XLSX)  Click here for additional data file
Genes (8): CCL2, IRF7, UQCRQ, NRN1, CCNA1, TREX1, PLS3, HESX1

Column: pcbi.1005633.s013.xlsx-Table_S11-Unnamed_16
Caption: influenza symptoms, as shown in Fig 3 and S2 Fig. There were 10 sDNBs (**S11 Table**)  sDNB and early-warning signals based on the other threshold.(XLSX)  Click here for additional data file
Genes (9): RTCB, DNAJA2, SMCO4, CXCL10, RDX, SCO2, KLF5, CCL2, DLGAP5

Column: pcbi.1005633.s013.xlsx-Table_S11-Unnamed_17
Caption: influenza symptoms, as shown in Fig 3 and S2 Fig. There were 10 sDNBs (**S11 Table**)  sDNB and early-warning signals based on the other threshold.(XLSX)  Click here for additional data file
Genes (8): ADAP2, SCO2, TOR1AIP1, PFDN5, LAMP3, WNT5A, KCTD14, CCNJ

Column: pcbi.1005633.s013.xlsx-Table_S11-Unnamed_18
Caption: influenza symptoms, as shown in Fig 3 and S2 Fig. There were 10 sDNBs (**S11 Table**)  sDNB and early-warning signals based on the other threshold.(XLSX)  Click here for additional data file
Genes (8): TMSB15A, TIMM10, BRCA2, ATF3, CCL8, GASK1B, SERPINB1, SP140

Column: pcbi.1005633.s013.xlsx-Table_S11-Unnamed_19
Caption: influenza symptoms, as shown in Fig 3 and S2 Fig. There were 10 sDNBs (**S11 Table**)  sDNB and early-warning signals based on the other threshold.(XLSX)  Click here for additional data file
Genes (9): SOCS1, ATF3, CCL2, P4HA2, PARP11, ATP5MF, STN1, LAMP3, STIMATE

Column: pcbi.1005633.s013.xlsx-Table_S11-Unnamed_20
Caption: influenza symptoms, as shown in Fig 3 and S2 Fig. There were 10 sDNBs (**S11 Table**)  sDNB and early-warning signals based on the other threshold.(XLSX)  Click here for additional data file
Genes (9): MGP, CEACAM1, NRN1, CCL2, CNDP2, POLR2K, SAP30, TRIM27, STIMATE

Column: pcbi.1005633.s013.xlsx-Table_S11-Unnamed_21
Caption: influenza symptoms, as shown in Fig 3 and S2 Fig. There were 10 sDNBs (**S11 Table**)  sDNB and early-warning signals based on the other threshold.(XLSX)  Click here for additional data file
Genes (8): ADAP2, CXCL11, KIF14, COX7B, IDO1, TOR1AIP1, ATF3, HESX1

Column: pcbi.1005633.s013.xlsx-Table_S11-Unnamed_22
Caption: influenza symptoms, as shown in Fig 3 and S2 Fig. There were 10 sDNBs (**S11 Table**)  sDNB and early-warning signals based on the other threshold.(XLSX)  Click here for additional data file
Genes (9): SAMD4A, GULP1, POLR2K, STAG2, CXCL10, STOML1, SSNA1, ATXN7, TMPRSS3

Column: pcbi.1005633.s013.xlsx-Table_S11-Unnamed_23
Caption: influenza symptoms, as shown in Fig 3 and S2 Fig. There were 10 sDNBs (**S11 Table**)  sDNB and early-warning signals based on the other threshold.(XLSX)  Click here for additional data file
Genes (9): ATF3, ADAP2, MCM2, SCARB2, MRPL44, CXCL10, RPS24, STX11, BRCA2

Column: pcbi.1005633.s013.xlsx-Table_S11-Unnamed_24
Caption: influenza symptoms, as shown in Fig 3 and S2 Fig. There were 10 sDNBs (**S11 Table**)  sDNB and early-warning signals based on the other threshold.(XLSX)  Click here for additional data file
Genes (9): CD52, TNFSF10, AP1S2, TNC, STIMATE, SOCS1, FANCA, BCL2L14, SIK1

Column: pcbi.1005633.s013.xlsx-Table_S11-Unnamed_25
Caption: influenza symptoms, as shown in Fig 3 and S2 Fig. There were 10 sDNBs (**S11 Table**)  sDNB and early-warning signals based on the other threshold.(XLSX)  Click here for additional data file
Genes (9): PDCD1LG2, TIMM10, SAMD4A, VAMP5, EXO5, PARP11, SOCS1, CCND1, LYRM2

Column: pcbi.1005633.s013.xlsx-Table_S11-Unnamed_26
Caption: influenza symptoms, as shown in Fig 3 and S2 Fig. There were 10 sDNBs (**S11 Table**)  sDNB and early-warning signals based on the other threshold.(XLSX)  Click here for additional data file
Genes (9): DEGS1, IDO1, ERLIN1, TIMM10, SOX9, OTOF, ALB, CEACAM1, SGK3

Column: pcbi.1005633.s013.xlsx-Table_S11-Unnamed_27
Caption: influenza symptoms, as shown in Fig 3 and S2 Fig. There were 10 sDNBs (**S11 Table**)  sDNB and early-warning signals based on the other threshold.(XLSX)  Click here for additional data file
Genes (9): ETV7, STOML1, PDK1, IDO1, AGR2, TRAFD1, CXCL10, NRIP1, CLEC2B

Column: pcbi.1005633.s013.xlsx-Table_S11-Unnamed_28
Caption: influenza symptoms, as shown in Fig 3 and S2 Fig. There were 10 sDNBs (**S11 Table**)  sDNB and early-warning signals based on the other threshold.(XLSX)  Click here for additional data file
Genes (9): SLAMF8, RUBCN, GBP1, ERLIN1, TNFSF10, RSL24D1, ETV7, SLC2A10, HESX1

Column: pcbi.1005633.s013.xlsx-Table_S11-Unnamed_29
Caption: influenza symptoms, as shown in Fig 3 and S2 Fig. There were 10 sDNBs (**S11 Table**)  sDNB and early-warning signals based on the other threshold.(XLSX)  Click here for additional data file
Genes (9): C3AR1, HESX1, SSR2, PPP1R3C, IFT56, NRIP1, STOML1, FGD6, ETV7

Column: pcbi.1005633.s013.xlsx-Table_S11-Unnamed_30
Caption: influenza symptoms, as shown in Fig 3 and S2 Fig. There were 10 sDNBs (**S11 Table**)  sDNB and early-warning signals based on the other threshold.(XLSX)  Click here for additional data file
Genes (9): PARP11, COX7B, HNRNPC, BLVRA, ATP5ME, P2RX7, TNFSF10, LMNB1, TMPRSS3

Column: pcbi.1005633.s013.xlsx-Table_S11-Unnamed_31
Caption: influenza symptoms, as shown in Fig 3 and S2 Fig. There were 10 sDNBs (**S11 Table**)  sDNB and early-warning signals based on the other threshold.(XLSX)  Click here for additional data file
Genes (9): TRIM5, ID1, SH2D1A, SGK3, SOCS1, LHFPL2, LILRB4, WARS1, CEACAM1

Column: pcbi.1005633.s013.xlsx-Table_S11-Unnamed_32
Caption: influenza symptoms, as shown in Fig 3 and S2 Fig. There were 10 sDNBs (**S11 Table**)  sDNB and early-warning signals based on the other threshold.(XLSX)  Click here for additional data file
Genes (9): FZD7, TNFSF10, PARP11, SNRPD2, PSMA6, BATF3, CXCL10, TCN2, TRIM5

Column: pcbi.1005633.s013.xlsx-Table_S11-Unnamed_33
Caption: influenza symptoms, as shown in Fig 3 and S2 Fig. There were 10 sDNBs (**S11 Table**)  sDNB and early-warning signals based on the other threshold.(XLSX)  Click here for additional data file
Genes (9): SOCS1, KPTN, CD40, CRIPT, KLF5, SMCO4, H4C8, C6orf62, PLAT

Column: pcbi.1005633.s013.xlsx-Table_S11-Unnamed_34
Caption: influenza symptoms, as shown in Fig 3 and S2 Fig. There were 10 sDNBs (**S11 Table**)  sDNB and early-warning signals based on the other threshold.(XLSX)  Click here for additional data file
Genes (9): STAG2, CD46, RGL1, VAMP5, STX17, ATF3, LAMB1, CHD1, PSTPIP2

Column: pcbi.1005633.s013.xlsx-Table_S11-Unnamed_35
Caption: influenza symptoms, as shown in Fig 3 and S2 Fig. There were 10 sDNBs (**S11 Table**)  sDNB and early-warning signals based on the other threshold.(XLSX)  Click here for additional data file
Genes (8): TREX1, RGS1, STAG2, LHFPL2, C2, CLGN, SAMD4A, TNFSF10

Column: pcbi.1005633.s013.xlsx-Table_S11-Unnamed_36
Caption: influenza symptoms, as shown in Fig 3 and S2 Fig. There were 10 sDNBs (**S11 Table**)  sDNB and early-warning signals based on the other threshold.(XLSX)  Click here for additional data file
Genes (8): MRPL44, TASL, TPD52L1, DHRS12, SLC2A6, ATF3, RPL3, TMED2

Column: pcbi.1005633.s013.xlsx-Table_S11-Unnamed_37
Caption: influenza symptoms, as shown in Fig 3 and S2 Fig. There were 10 sDNBs (**S11 Table**)  sDNB and early-warning signals based on the other threshold.(XLSX)  Click here for additional data file
Genes (9): BMPR2, PLOD2, TMCO1, ETV7, SLAMF8, LILRB1, IDO1, MRPL44, TPMT

Column: pcbi.1005633.s013.xlsx-Table_S11-Unnamed_38
Caption: influenza symptoms, as shown in Fig 3 and S2 Fig. There were 10 sDNBs (**S11 Table**)  sDNB and early-warning signals based on the other threshold.(XLSX)  Click here for additional data file
Genes (9): STOML1, PRAME, MMP1, SIGLEC1, HNRNPC, FGD6, ADAP2, BMPR2, PIK3CG

Column: pcbi.1005633.s013.xlsx-Table_S11-Unnamed_39
Caption: influenza symptoms, as shown in Fig 3 and S2 Fig. There were 10 sDNBs (**S11 Table**)  sDNB and early-warning signals based on the other threshold.(XLSX)  Click here for additional data file
Genes (9): TRAFD1, TRIM5, EGR3, COX7B, TNFSF10, ATP5MJ, STEAP1, JRKL, APOL6

Column: pcbi.1005633.s013.xlsx-Table_S11-Unnamed_40
Caption: influenza symptoms, as shown in Fig 3 and S2 Fig. There were 10 sDNBs (**S11 Table**)  sDNB and early-warning signals based on the other threshold.(XLSX)  Click here for additional data file
Genes (9): CASP5, LMNB1, TF, CCL8, EIF2AK2, SCRN3, AHSG, SOCS1, SAMD4A

Column: pcbi.1005633.s013.xlsx-Table_S11-Unnamed_41
Caption: influenza symptoms, as shown in Fig 3 and S2 Fig. There were 10 sDNBs (**S11 Table**)  sDNB and early-warning signals based on the other threshold.(XLSX)  Click here for additional data file
Genes (9): NDUFV2, VAMP5, LILRB4, MRPL44, PEA15, RPL39L, STX16, PLAGL1, SDC4

Column: pcbi.1005633.s013.xlsx-Table_S11-Unnamed_42
Caption: influenza symptoms, as shown in Fig 3 and S2 Fig. There were 10 sDNBs (**S11 Table**)  sDNB and early-warning signals based on the other threshold.(XLSX)  Click here for additional data file
Genes (8): NUDT3, C2, ETV7, SLAMF8, PTPRZ1, ATF3, CIAO2B, C1QB

Column: pcbi.1005633.s013.xlsx-Table_S11-Unnamed_43
Caption: influenza symptoms, as shown in Fig 3 and S2 Fig. There were 10 sDNBs (**S11 Table**)  sDNB and early-warning signals based on the other threshold.(XLSX)  Click here for additional data file
Genes (9): ARK2N, CDK5, BRCA2, ATOX1, CHCHD2, VEGFC, MSR1, GMFG, MICB

Column: pcbi.1005633.s013.xlsx-Table_S11-Unnamed_44
Caption: influenza symptoms, as shown in Fig 3 and S2 Fig. There were 10 sDNBs (**S11 Table**)  sDNB and early-warning signals based on the other threshold.(XLSX)  Click here for additional data file
Genes (9): AP1S2, DUSP5, PCK1, DRAP1, FZD1, CCL8, WSB1, GATA4, HP

Column: pcbi.1005633.s013.xlsx-Table_S11-Unnamed_45
Caption: influenza symptoms, as shown in Fig 3 and S2 Fig. There were 10 sDNBs (**S11 Table**)  sDNB and early-warning signals based on the other threshold.(XLSX)  Click here for additional data file
Genes (7): DENND1A, TSPAN2, TPMT, RPL35A, SAMD4A, CEACAM1, ITIH2

Column: pcbi.1005633.s013.xlsx-Table_S11-Unnamed_46
Caption: influenza symptoms, as shown in Fig 3 and S2 Fig. There were 10 sDNBs (**S11 Table**)  sDNB and early-warning signals based on the other threshold.(XLSX)  Click here for additional data file
Genes (7): VAMP3, L1TD1, LAMTOR2, APOL6, PRKAG2, LILRB1, SAT1

Column: pcbi.1005633.s013.xlsx-Table_S11-Unnamed_47
Caption: influenza symptoms, as shown in Fig 3 and S2 Fig. There were 10 sDNBs (**S11 Table**)  sDNB and early-warning signals based on the other threshold.(XLSX)  Click here for additional data file
Genes (9): CXCL10, STAT2, GTPBP2, DESI2, GPNMB, TRIM5, MS4A4A, SSPN, TREX1

Column: pcbi.1005633.s013.xlsx-Table_S11-Unnamed_48
Caption: influenza symptoms, as shown in Fig 3 and S2 Fig. There were 10 sDNBs (**S11 Table**)  sDNB and early-warning signals based on the other threshold.(XLSX)  Click here for additional data file
Genes (9): HMGA2, TMEM50B, BATF3, LYRM2, NOD1, ISG20, BLVRA, MSR1, AFF1

Column: pcbi.1005633.s013.xlsx-Table_S11-Unnamed_49
Caption: influenza symptoms, as shown in Fig 3 and S2 Fig. There were 10 sDNBs (**S11 Table**)  sDNB and early-warning signals based on the other threshold.(XLSX)  Click here for additional data file
Genes (9): PARP11, SP100, NDUFB2, S100P, VAMP5, PML, SAT1, BATF3, CCL2

Column: pcbi.1005633.s013.xlsx-Table_S11-Unnamed_50
Caption: influenza symptoms, as shown in Fig 3 and S2 Fig. There were 10 sDNBs (**S11 Table**)  sDNB and early-warning signals based on the other threshold.(XLSX)  Click here for additional data file
Genes (9): TRIM5, MARCO, CDC27, COX6C, TEP1, KPTN, TOR1A, IFT56, CFB

Column: pcbi.1005633.s013.xlsx-Table_S11-Unnamed_51
Caption: influenza symptoms, as shown in Fig 3 and S2 Fig. There were 10 sDNBs (**S11 Table**)  sDNB and early-warning signals based on the other threshold.(XLSX)  Click here for additional data file
Genes (9): B2M, LMNB1, RPL23, STAT1, PSTPIP2, CCL20, BATF3, ISG20, LHFPL2

Column: pcbi.1005633.s013.xlsx-Table_S11-Unnamed_52
Caption: influenza symptoms, as shown in Fig 3 and S2 Fig. There were 10 sDNBs (**S11 Table**)  sDNB and early-warning signals based on the other threshold.(XLSX)  Click here for additional data file
Genes (9): ENSA, SGCE, STX11, IRF1, LILRB4, AFF1, BATF3, PDCD1LG2, MARCO

Column: pcbi.1005633.s013.xlsx-Table_S11-Unnamed_53
Caption: influenza symptoms, as shown in Fig 3 and S2 Fig. There were 10 sDNBs (**S11 Table**)  sDNB and early-warning signals based on the other threshold.(XLSX)  Click here for additional data file
Genes (9): TIMM10, APOL6, RIF1, EVI2A, TNFRSF11B, STAT1, VAMP5, IFT56, C6orf62

Column: pcbi.1005633.s013.xlsx-Table_S11-Unnamed_54
Caption: influenza symptoms, as shown in Fig 3 and S2 Fig. There were 10 sDNBs (**S11 Table**)  sDNB and early-warning signals based on the other threshold.(XLSX)  Click here for additional data file
Genes (8): RPS14, C6orf62, VAMP3, STX11, SLC25A28, MRPL44, WARS1, HBE1

Column: pcbi.1005633.s013.xlsx-Table_S11-Unnamed_55
Caption: influenza symptoms, as shown in Fig 3 and S2 Fig. There were 10 sDNBs (**S11 Table**)  sDNB and early-warning signals based on the other threshold.(XLSX)  Click here for additional data file
Genes (8): TIMM10, GBP1, NRIP1, AP1S2, MAP2K6, SUB1, RNF128, RTP4

Column: pcbi.1005633.s013.xlsx-Table_S11-Unnamed_56
Caption: influenza symptoms, as shown in Fig 3 and S2 Fig. There were 10 sDNBs (**S11 Table**)  sDNB and early-warning signals based on the other threshold.(XLSX)  Click here for additional data file
Genes (9): SAT1, ARL6IP4, SNX7, TFEC, GRK3, TOR1A, LMNB1, ETV7, TRIM27

Column: pcbi.1005633.s013.xlsx-Table_S11-Unnamed_57
Caption: influenza symptoms, as shown in Fig 3 and S2 Fig. There were 10 sDNBs (**S11 Table**)  sDNB and early-warning signals based on the other threshold.(XLSX)  Click here for additional data file
Genes (8): TTK, STAG2, PSTPIP2, TASL, COX7A2, ANXA5, MICB, CCR2

Column: pcbi.1005633.s013.xlsx-Table_S11-Unnamed_58
Caption: influenza symptoms, as shown in Fig 3 and S2 Fig. There were 10 sDNBs (**S11 Table**)  sDNB and early-warning signals based on the other threshold.(XLSX)  Click here for additional data file
Genes (8): KPTN, SEC22B, EREG, TOR1A, ABTB2, LAP3, SERPINE2, STIMATE

Column: pcbi.1005633.s013.xlsx-Table_S11-Unnamed_59
Caption: influenza symptoms, as shown in Fig 3 and S2 Fig. There were 10 sDNBs (**S11 Table**)  sDNB and early-warning signals based on the other threshold.(XLSX)  Click here for additional data file
Genes (9): RCAN1, DZIP1, STX17, SPATS2L, STAT2, C6orf62, ERH, PSTPIP2, GBP1

Column: pcbi.1005633.s013.xlsx-Table_S11-Unnamed_60
Caption: influenza symptoms, as shown in Fig 3 and S2 Fig. There were 10 sDNBs (**S11 Table**)  sDNB and early-warning signals based on the other threshold.(XLSX)  Click here for additional data file
Genes (9): EIF2AK2, UBE2C, IDO1, IFIT2, APOL6, SLC31A1, PLA2R1, NUP214, TRAFD1

Column: pcbi.1005633.s013.xlsx-Table_S11-Unnamed_61
Caption: influenza symptoms, as shown in Fig 3 and S2 Fig. There were 10 sDNBs (**S11 Table**)  sDNB and early-warning signals based on the other threshold.(XLSX)  Click here for additional data file
Genes (8): SCARF1, AMOTL2, SPTLC2, IFT56, MRPS18C, TSPAN2, ARK2N, SNRPF

Column: pcbi.1005633.s013.xlsx-Table_S11-Unnamed_62
Caption: influenza symptoms, as shown in Fig 3 and S2 Fig. There were 10 sDNBs (**S11 Table**)  sDNB and early-warning signals based on the other threshold.(XLSX)  Click here for additional data file
Genes (9): GTPBP2, LAMP3, UQCRQ, SLAMF8, TOP1, BLOC1S1, SIGLEC1, MT2A, TRIM5

Column: pcbi.1005633.s013.xlsx-Table_S11-Unnamed_63
Caption: influenza symptoms, as shown in Fig 3 and S2 Fig. There were 10 sDNBs (**S11 Table**)  sDNB and early-warning signals based on the other threshold.(XLSX)  Click here for additional data file
Genes (9): TFF1, KPTN, SERPINB2, CD46, HP, STAT1, GIPC2, STK3, DENND1A

Column: pcbi.1005633.s013.xlsx-Table_S11-Unnamed_64
Caption: influenza symptoms, as shown in Fig 3 and S2 Fig. There were 10 sDNBs (**S11 Table**)  sDNB and early-warning signals based on the other threshold.(XLSX)  Click here for additional data file
Genes (8): SCARB2, CDC6, FANCA, BRCA2, KCNMB1, STAG2, STX17, NPC2

Column: pcbi.1005633.s013.xlsx-Table_S11-Unnamed_65
Caption: influenza symptoms, as shown in Fig 3 and S2 Fig. There were 10 sDNBs (**S11 Table**)  sDNB and early-warning signals based on the other threshold.(XLSX)  Click here for additional data file
Genes (9): PARVA, TAP2, MYL6, DEGS1, LMNB1, IGF2BP3, WASHC4, CTSL, TENT5A

Column: pcbi.1005633.s013.xlsx-Table_S11-Unnamed_66
Caption: influenza symptoms, as shown in Fig 3 and S2 Fig. There were 10 sDNBs (**S11 Table**)  sDNB and early-warning signals based on the other threshold.(XLSX)  Click here for additional data file
Genes (9): EAF2, C4BPA, DNAJA1, TRIM14, NPC2, SLC25A28, RAB27A, SLAMF7, TFPI2

Column: pcbi.1005633.s013.xlsx-Table_S11-Unnamed_67
Caption: influenza symptoms, as shown in Fig 3 and S2 Fig. There were 10 sDNBs (**S11 Table**)  sDNB and early-warning signals based on the other threshold.(XLSX)  Click here for additional data file
Genes (9): UQCRQ, MYOF, WASHC4, SNAI2, ETV7, RPS21, IFI35, MAP2K6, DCLRE1C

Column: pcbi.1005633.s013.xlsx-Table_S11-Unnamed_68
Caption: influenza symptoms, as shown in Fig 3 and S2 Fig. There were 10 sDNBs (**S11 Table**)  sDNB and early-warning signals based on the other threshold.(XLSX)  Click here for additional data file
Genes (9): OASL, CEACAM1, TRAFD1, STIL, LPAR6, RDX, TSC22D2, TOR1AIP1, MT2A

Column: pcbi.1005633.s013.xlsx-Table_S11-Unnamed_69
Caption: influenza symptoms, as shown in Fig 3 and S2 Fig. There were 10 sDNBs (**S11 Table**)  sDNB and early-warning signals based on the other threshold.(XLSX)  Click here for additional data file
Genes (9): STK16, MAP2K6, CNIH4, CREG1, PSTPIP2, CALD1, IGF2BP3, MRPS18C, IDO1

Column: pcbi.1005633.s013.xlsx-Table_S11-Unnamed_70
Caption: influenza symptoms, as shown in Fig 3 and S2 Fig. There were 10 sDNBs (**S11 Table**)  sDNB and early-warning signals based on the other threshold.(XLSX)  Click here for additional data file
Genes (8): FANCA, TRIM14, DENND1A, PML, CPE, CHD1, BCL2L14, NOD2

Column: pcbi.1005633.s013.xlsx-Table_S11-Unnamed_71
Caption: influenza symptoms, as shown in Fig 3 and S2 Fig. There were 10 sDNBs (**S11 Table**)  sDNB and early-warning signals based on the other threshold.(XLSX)  Click here for additional data file
Genes (9): CISH, WASHC4, LAMP3, SCO2, LAP3, PGK1, OSMR, MTHFD2, ATP5F1C

Column: pcbi.1005633.s013.xlsx-Table_S11-Unnamed_72
Caption: influenza symptoms, as shown in Fig 3 and S2 Fig. There were 10 sDNBs (**S11 Table**)  sDNB and early-warning signals based on the other threshold.(XLSX)  Click here for additional data file
Genes (9): APOL1, SRGAP2, NDUFA6, TOP1, OLR1, COL1A2, HLA-DRA, ACP2, TNFSF11

Column: pcbi.1005633.s013.xlsx-Table_S11-Unnamed_73
Caption: influenza symptoms, as shown in Fig 3 and S2 Fig. There were 10 sDNBs (**S11 Table**)  sDNB and early-warning signals based on the other threshold.(XLSX)  Click here for additional data file
Genes (9): TRIM38, IRF1, TNFSF10, TPRKB, CEP55, SMCO4, GADD45B, STIMATE, SLIRP

Column: pcbi.1005633.s013.xlsx-Table_S11-Unnamed_74
Caption: influenza symptoms, as shown in Fig 3 and S2 Fig. There were 10 sDNBs (**S11 Table**)  sDNB and early-warning signals based on the other threshold.(XLSX)  Click here for additional data file
Genes (9): HEPH, NUDT3, CRIPT, FAP, SAMHD1, BRCA2, C2, UBE2L6, MAPK8

Column: pcbi.1005633.s013.xlsx-Table_S11-Unnamed_75
Caption: influenza symptoms, as shown in Fig 3 and S2 Fig. There were 10 sDNBs (**S11 Table**)  sDNB and early-warning signals based on the other threshold.(XLSX)  Click here for additional data file
Genes (9): DESI2, IFI16, WASHC4, STX11, ATP5F1E, RASGRP3, CCRL2, CCL2, AFP

Column: pcbi.1005633.s013.xlsx-Table_S11-Unnamed_76
Caption: influenza symptoms, as shown in Fig 3 and S2 Fig. There were 10 sDNBs (**S11 Table**)  sDNB and early-warning signals based on the other threshold.(XLSX)  Click here for additional data file
Genes (9): RABEP1, SCNM1, CDS1, RTP4, LAP3, CLIC1, DHODH, CPB2, SLC47A1

Column: pcbi.1005633.s013.xlsx-Table_S11-Unnamed_77
Caption: influenza symptoms, as shown in Fig 3 and S2 Fig. There were 10 sDNBs (**S11 Table**)  sDNB and early-warning signals based on the other threshold.(XLSX)  Click here for additional data file
Genes (9): CNDP2, IFIT2, BLVRA, TRIM5, PPP6R3, CNN3, LTBR, CCL8, CHMP5

Column: pcbi.1005633.s013.xlsx-Table_S11-Unnamed_78
Caption: influenza symptoms, as shown in Fig 3 and S2 Fig. There were 10 sDNBs (**S11 Table**)  sDNB and early-warning signals based on the other threshold.(XLSX)  Click here for additional data file
Genes (9): SAP30, MX2, BATF3, EXOSC9, PML, PLEKHB2, APOA2, ATP6V1G1, NDUFV2

Column: pcbi.1005633.s013.xlsx-Table_S11-Unnamed_79
Caption: influenza symptoms, as shown in Fig 3 and S2 Fig. There were 10 sDNBs (**S11 Table**)  sDNB and early-warning signals based on the other threshold.(XLSX)  Click here for additional data file
Genes (9): C1QB, RBFA, TYRP1, ZBP1, TMEM165, SGK3, TAF9B, MRPL44, LYRM2

Column: pcbi.1005633.s013.xlsx-Table_S11-Unnamed_80
Caption: influenza symptoms, as shown in Fig 3 and S2 Fig. There were 10 sDNBs (**S11 Table**)  sDNB and early-warning signals based on the other threshold.(XLSX)  Click here for additional data file
Genes (9): UBFD1, STK3, KPTN, VAMP3, KDELR2, SIGLEC1, ACSM3, BMPR2, SGCB

Column: pcbi.1005633.s013.xlsx-Table_S11-Unnamed_81
Caption: influenza symptoms, as shown in Fig 3 and S2 Fig. There were 10 sDNBs (**S11 Table**)  sDNB and early-warning signals based on the other threshold.(XLSX)  Click here for additional data file
Genes (9): PARP11, SGK3, DENND1A, IFIT2, GBP1, SPTLC2, DBF4B, PLAC8, PSPH

Column: pcbi.1005633.s013.xlsx-Table_S11-Unnamed_82
Caption: influenza symptoms, as shown in Fig 3 and S2 Fig. There were 10 sDNBs (**S11 Table**)  sDNB and early-warning signals based on the other threshold.(XLSX)  Click here for additional data file
Genes (9): DRAP1, CADM4, CCRL2, SLC6A12, ABTB2, AHSG, ATP5F1C, TRAFD1, CEACAM1

Column: pcbi.1005633.s013.xlsx-Table_S11-Unnamed_83
Caption: influenza symptoms, as shown in Fig 3 and S2 Fig. There were 10 sDNBs (**S11 Table**)  sDNB and early-warning signals based on the other threshold.(XLSX)  Click here for additional data file
Genes (9): TNFSF12, STAT1, TMX4, GADD45B, CCNJ, MICB, CMC2, MMP2, UQCR11

Column: pcbi.1005633.s013.xlsx-Table_S11-Unnamed_84
Caption: influenza symptoms, as shown in Fig 3 and S2 Fig. There were 10 sDNBs (**S11 Table**)  sDNB and early-warning signals based on the other threshold.(XLSX)  Click here for additional data file
Genes (9): LAMP3, RDX, CCDC88A, MMRN1, C3AR1, LAP3, SAT1, TOM1L1, TFEC

Column: pcbi.1005633.s013.xlsx-Table_S11-Unnamed_85
Caption: influenza symptoms, as shown in Fig 3 and S2 Fig. There were 10 sDNBs (**S11 Table**)  sDNB and early-warning signals based on the other threshold.(XLSX)  Click here for additional data file
Genes (8): TRIM38, POLR2K, CNP, MILR1, VRK2, DNAJC28, IFIT2, MR1

Column: pcbi.1005633.s013.xlsx-Table_S11-Unnamed_86
Caption: influenza symptoms, as shown in Fig 3 and S2 Fig. There were 10 sDNBs (**S11 Table**)  sDNB and early-warning signals based on the other threshold.(XLSX)  Click here for additional data file
Genes (9): TCN2, DCAF10, PGAP1, OBSL1, SRP14, MRPL42, RGS1, STAG2, S100A7

Column: pcbi.1005633.s013.xlsx-Table_S11-Unnamed_87
Caption: influenza symptoms, as shown in Fig 3 and S2 Fig. There were 10 sDNBs (**S11 Table**)  sDNB and early-warning signals based on the other threshold.(XLSX)  Click here for additional data file
Genes (9): CUL1, TRAFD1, FZD6, SLC38A6, DNAJA2, TRIM38, MID1, NRIP1, ZBP1

Column: pcbi.1005633.s013.xlsx-Table_S11-Unnamed_88
Caption: influenza symptoms, as shown in Fig 3 and S2 Fig. There were 10 sDNBs (**S11 Table**)  sDNB and early-warning signals based on the other threshold.(XLSX)  Click here for additional data file
Genes (9): IGF2BP3, RCAN1, TREX1, N4BP1, ZNF430, VRK2, RDX, CHD1, TRIM14

Column: pcbi.1005633.s013.xlsx-Table_S11-Unnamed_89
Caption: influenza symptoms, as shown in Fig 3 and S2 Fig. There were 10 sDNBs (**S11 Table**)  sDNB and early-warning signals based on the other threshold.(XLSX)  Click here for additional data file
Genes (9): NUDT3, FAXDC2, GINS2, HBE1, LMNB1, TRIM22, OASL, ASGR2, PML

Column: pcbi.1005633.s013.xlsx-Table_S11-Unnamed_90
Caption: influenza symptoms, as shown in Fig 3 and S2 Fig. There were 10 sDNBs (**S11 Table**)  sDNB and early-warning signals based on the other threshold.(XLSX)  Click here for additional data file
Genes (9): NMI, APOL6, MICB, CD69, SMCO4, ECI1, SERPINE1, STX11, P2RX7

Column: pcbi.1005633.s013.xlsx-Table_S11-Unnamed_91
Caption: influenza symptoms, as shown in Fig 3 and S2 Fig. There were 10 sDNBs (**S11 Table**)  sDNB and early-warning signals based on the other threshold.(XLSX)  Click here for additional data file
Genes (9): LRP12, SERPINH1, DUSP5, MR1, TMEM123, WASHC4, KIAA0319L, IGSF6, CHL1

Column: pcbi.1005633.s013.xlsx-Table_S11-Unnamed_92
Caption: influenza symptoms, as shown in Fig 3 and S2 Fig. There were 10 sDNBs (**S11 Table**)  sDNB and early-warning signals based on the other threshold.(XLSX)  Click here for additional data file
Genes (9): TMCO1, SP140, SIGLEC1, ZNF22, SRGAP2, IGFBP4, TCF7L2, IFT56, AFF1

Column: pcbi.1005633.s013.xlsx-Table_S11-Unnamed_93
Caption: influenza symptoms, as shown in Fig 3 and S2 Fig. There were 10 sDNBs (**S11 Table**)  sDNB and early-warning signals based on the other threshold.(XLSX)  Click here for additional data file
Genes (9): VRK2, ENSA, PODXL, ARK2N, ERLIN1, PML, RTP4, USP15, RMND1

Column: pcbi.1005633.s013.xlsx-Table_S11-Unnamed_94
Caption: influenza symptoms, as shown in Fig 3 and S2 Fig. There were 10 sDNBs (**S11 Table**)  sDNB and early-warning signals based on the other threshold.(XLSX)  Click here for additional data file
Genes (9): IFIT1, SP100, PEA15, GADD45B, CCL7, NQO1, TCN2, TREX1, VAMP5

Column: pcbi.1005633.s013.xlsx-Table_S11-Unnamed_95
Caption: influenza symptoms, as shown in Fig 3 and S2 Fig. There were 10 sDNBs (**S11 Table**)  sDNB and early-warning signals based on the other threshold.(XLSX)  Click here for additional data file
Genes (9): L2HGDH, STAT2, DNAJA2, P2RY14, TRAFD1, RPL23, COXFA4, IL1RN, BLVRA

Column: pcbi.1005633.s013.xlsx-Table_S11-Unnamed_96
Caption: influenza symptoms, as shown in Fig 3 and S2 Fig. There were 10 sDNBs (**S11 Table**)  sDNB and early-warning signals based on the other threshold.(XLSX)  Click here for additional data file
Genes (9): ATP6V1G1, PDGFRA, SAMHD1, SUB1, NDNF, RCC1, TRIM14, PDCD4, CNP

Column: pcbi.1005633.s013.xlsx-Table_S11-Unnamed_97
Caption: influenza symptoms, as shown in Fig 3 and S2 Fig. There were 10 sDNBs (**S11 Table**)  sDNB and early-warning signals based on the other threshold.(XLSX)  Click here for additional data file
Genes (9): CDKN1C, APOL6, SAMD9, S100A13, GDI2, SLC27A3, GORASP1, TAP2, CPPED1

Column: pcbi.1005633.s013.xlsx-Table_S11-Unnamed_98
Caption: influenza symptoms, as shown in Fig 3 and S2 Fig. There were 10 sDNBs (**S11 Table**)  sDNB and early-warning signals based on the other threshold.(XLSX)  Click here for additional data file
Genes (9): TRIM22, BAMBI, CAPZA2, AIF1, FAS, EIF2AK2, CNP, IL15RA, GORASP1

Column: pcbi.1005633.s013.xlsx-Table_S11-Unnamed_99
Caption: influenza symptoms, as shown in Fig 3 and S2 Fig. There were 10 sDNBs (**S11 Table**)  sDNB and early-warning signals based on the other threshold.(XLSX)  Click here for additional data file
Genes (8): CAPZA2, PGAP1, RBM3, CNP, TOR1B, CHRNB1, FOXA1, TPMT

Column: pcbi.1005633.s013.xlsx-Table_S11-Unnamed_100
Caption: influenza symptoms, as shown in Fig 3 and S2 Fig. There were 10 sDNBs (**S11 Table**)  sDNB and early-warning signals based on the other threshold.(XLSX)  Click here for additional data file
Genes (9): TOR1A, SORT1, CERT1, TMED2, SP140, PDHA2, IGFBP2, IRAK4, SERPING1

Column: pcbi.1005633.s013.xlsx-Table_S11-Unnamed_101
Caption: influenza symptoms, as shown in Fig 3 and S2 Fig. There were 10 sDNBs (**S11 Table**)  sDNB and early-warning signals based on the other threshold.(XLSX)  Click here for additional data file
Genes (9): ERH, DHX58, PHACTR2, RAB5A, IFIT5, ZNHIT3, PLAC8, KPTN, TMEM62

Column: pcbi.1005633.s013.xlsx-Table_S11-Unnamed_102
Caption: influenza symptoms, as shown in Fig 3 and S2 Fig. There were 10 sDNBs (**S11 Table**)  sDNB and early-warning signals based on the other threshold.(XLSX)  Click here for additional data file
Genes (9): CXADR, TOR1B, APOB, UBE2L6, CCR2, WASHC4, PSMD4, AFF1, PPP3R1

Column: pcbi.1005633.s013.xlsx-Table_S11-Unnamed_103
Caption: influenza symptoms, as shown in Fig 3 and S2 Fig. There were 10 sDNBs (**S11 Table**)  sDNB and early-warning signals based on the other threshold.(XLSX)  Click here for additional data file
Genes (9): SCARB2, DUSP3, UQCRQ, CCN1, C3AR1, ATG3, NDUFA1, PSME2, TOR1AIP1
